Paper: PMC10027640 (part 2 of 2)
Gene lists read by software from the paper's tables and supplementary files (Rummagene). Names were converted to human gene symbols, whatever the organism studied; row order is not kept.

Column: 10142_2023_1028_MOESM1_ESM.xlsx-S5_Table-Unnamed_3
Caption: genes known for invasion into and egress from the erythrocytes (shown schematically in Fig. **1**)  ESM 1:
Genes (289): ZFHX4, ATXN7, MYCBP2, SLX4, NFIB, ITGA5, TEF, KIF5B, DNAJC30, VPS4B, KLHL11, C6orf62, GIT2, DBT, NSMAF, ATP7A, KLHL15, EDEM1, LMBR1L, ZNF776, TRIP12, SEC24A, FGF2, EVI5, GOLGA3, NFYB, TMEM184B, BAHCC1, GRAMD2B, PEAK1, GEMIN2, UBE2Z, C5orf24, ARPC2, TP63, KCNC4, ARPP19, AIDA, CNEP1R1, WASL, KLF4, GOLGA8B, RRBP1, RAB8B, EID2B, FASLG, CIC, RORA, PTEN, KMT5B, APOBEC3F, ERGIC2, ZNF24, MIA3, ARFGEF2, RBM27, C2orf69, ATP2A2, PHTF2, CLTA, FNIP1, SLC7A11, GTF2A1, SETD5, FAM135A, MYO5A, FXR1, PAIP1, SLC39A6, BCAT2, CPEB2, GATA6, MYLIP, ARID1B, EXOC5, PTPRJ, SOX4, ELOVL6, MCOLN2, NUP43, RAD21, CFAP263, PPP1R12C, MEF2D, GLYR1, TSC1, CD2AP, MCL1, CD69, MAN2A1, LAMP2, ELOA, MOAP1, FCHO2, SGPP1, NECAP1, GOLGA8J, SERTAD2, SOX11, CCDC186, HIPK3, TMF1, GAA, COX20, BCAT1, ZNF721, UVRAG, XYLT2, BRMS1L, APPL1, DMXL1, CNOT4, OTUD3, SMU1, RBFOX2, TBC1D8, REXO1, RBL2, SH3PXD2A, LONRF3, SLC25A32, FBXW7, SELENOT, NFATC2IP, UBXN4, CPEB4, SERTAD3, IBTK, LHFPL2, KLF2, CREB3L2, CCSER2, TPPP, BMPR2, DUS2, DYNLT3, NSF, DSTYK, CHCHD10, NUFIP2, CPEB3, SYNJ1, ANKIB1, ZNF17, SLC37A3, FNDC3B, JOSD1, TRIM36, IL6ST, NOL4L, GNAQ, ANP32E, RPL15, COG3, C21orf91, AHCYL1, PHLPP2, IKZF1, ESRP1, ZFC3H1, E2F3, ARF1, RSBN1, PCMTD1, CDK16, PDZD8, FAR1, RPL9, PKDCC, ZNF224, YIPF4, BCL11B, SLC9A1, IPO5, PTGES2, PAX9, GOLGA8A, PIP5K1C, DUSP10, HYCC2, KLHDC10, NF2, PPP1R37, MAP1B, ADAM10, RNF44, ATP2B4, PPCS, CASD1, SNN, KLHL14, SOCS5, TRIO, GALNT7, ATXN1, BCL2L11, TECPR2, HIVEP1, G3BP2, HDAC2, SPOCK2, BAZ2B, REV3L, SLC12A5, TRAM2, SRPRA, DDX3X, SCAF11, GATAD2B, VPS54, TOB1, MTF1, TESK1, MFN1, VDAC2, TET2, EIF4G2, XRN1, SIK1, SPRYD4, SKI, ITPR1, MPP1, AURKA, ZFYVE21, DAB2IP, SZRD1, MFF, GFPT2, GRAMD1B, WDR81, GID4, PBLD, MAPK8, RBPJ, INSIG1, BLTP1, USP28, DNAJC27, PITPNA, DNAJB12, MED19, SESN3, KAT2B, MAP2K4, DNAJB9, LPIN1, MORC3, DDIT4, SLC10A7, ZDHHC21, SMAD6, DOCK9, TOB2, CNIH1, FKBP1A, CHST1, PTAR1, TNPO1, PER2, GPBP1L1, ZDHHC5, PDS5B, SGK3, RRN3, PTGER4, TWF1, CUX1, SLC25A36, TULP4, PIK3AP1, PRRC2B, GOLGA4, BCL9, ACTC1, FAM20C, RNF4, PLEKHA1, HIPK1, BTG2, MYH9, QSER1, SMAD7, DUSP5, SLC25A16, IKZF2, C11orf24, FOXN2, DENND4B

Column: 10142_2023_1028_MOESM1_ESM.xlsx-S5_Table-Unnamed_5
Caption: genes known for invasion into and egress from the erythrocytes (shown schematically in Fig. **1**)  ESM 1:
Genes (427): TRIM2, ANKRD10, WBP1L, SLC6A8, CCNL1, HIC1, ENPP5, CNOT7, ATP6V1B2, RGL1, STK38, SUZ12, GRSF1, WDR33, ZNF367, TXLNG, CYP2U1, SBF2, EVI5L, RAB14, MTCL2, EIF4E2, MTRR, TMEM9B, KLF10, KLHL42, RAPGEF4, NR3C2, DUT, ALG1, TPGS2, RNF11, HEG1, MBNL2, UBE2D3, NDUFB2, SERINC3, ARRDC3, WBP4, DCUN1D3, OCRL, MAPK14, CAB39, REEP3, CLIP1, GATAD2B, AGO1, PATL1, THBS1, HOMER1, SEL1L3, IMPDH1, MYLIP, ACSL4, SOCS3, WASL, TMEM45A, EEIG1, PTEN, RHOB, ARC, FBXO8, DCBLD2, ZNF521, SPATA2, CC2D1A, RAPGEF2, MB21D2, MED12L, SPTY2D1, MIGA2, MPHOSPH9, DDX6, BLCAP, DNAJA2, ANGEL2, ZNF644, ABHD17C, GSKIP, PIGS, SMAD4, DCP2, G3BP2, ESR1, DMXL2, GRB10, MPRIP, TNIP1, RORA, HNRNPF, ZBTB4, DSEL, PPP6R2, CEP170, ACBD5, ZNF772, RAB5B, WNT7B, ZNF721, NACC2, CREBL2, SLC27A1, ITPR1, SIX4, FBXO28, ELMOD2, LRIG3, CCSER2, PIK3R3, ATG5, RNF44, ESYT1, WDR26, TBC1D25, SGK1, ATXN7, SOX6, SLC48A1, VPS37B, BTBD7, MTMR6, PHF13, TP53INP1, BRWD1, SLC9A6, FOXP1, TGFBR2, OTUD1, STX16, PKNOX1, PRICKLE2, COQ10B, MXD1, FRS2, SMCR8, WDR20, RAB18, ZER1, DLG5, ALG2, RBBP8, PPTC7, MBNL3, RAB2B, VAMP3, VPS37A, ERCC4, MAPK1, TNFRSF1B, WNK3, RAB21, GIGYF1, C2orf42, ARID4B, NFIA, E2F8, TNKS, SH3KBP1, CCND2, KLF13, MECP2, MMGT1, RNF111, FAT3, CDK19, SLC12A7, WNK1, ARMC8, ARHGAP12, BCL3, WDR45B, ARHGEF26, ROR1, RNF145, ZBTB18, SMG1, PTPRG, SEMA4C, YY1, KLHL11, DCAF8, HNRNPA1, MYCN, DICER1, PPARA, EPN2, CREBRF, NIPA1, ZFYVE26, MFF, KATNAL1, MTMR12, RAF1, VAMP1, DYNC1LI2, NAPB, RNF167, ZDHHC18, SLC30A7, BACE1, AGPAT5, TGOLN2, ADRM1, SLC38A2, ELOVL5, POGZ, SATB1, CREB3L2, CFL2, CLIC4, MIER1, JAZF1, ZIC5, ADGRL2, USP13, ATP6V0E1, ADIPOR2, TNFAIP3, RASSF2, TMEM64, PSAP, JARID2, WBP2, ZNF217, KLHL20, SKIL, NFIB, BMPR2, MACF1, SHCBP1, KIF3A, ATG14, CD164, MOB1B, CAMTA1, ZNF711, STEAP2, MSMO1, NRBP1, WAC, SLC35D1, ATXN1, NUFIP2, ATPAF1, ACTB, ZNF800, CEP350, C11orf96, USP8, LCLAT1, RBM20, CASZ1, UBL3, ITGA2, NPTN, ANKIB1, MAVS, SF3B3, PDE4A, CEP55, TNPO2, CCNT2, TNFRSF12A, RAB8B, PLXNC1, BRWD3, NCBP2, KPNA6, WDR1, RHEBL1, PGM2L1, TNRC6B, BEND3, FN3KRP, BMP3, TRIM33, GFPT1, HIPK1, POLI, MLEC, PNRC1, PABPC4L, ZFAND5, BCL2L11, GPR137B, EIF4A2, ZMYM2, DBN1, PFN1, HNRNPUL1, WNT10A, ARPP19, CAPRIN2, ZFYVE9, BCL7A, ATXN7L1, PRUNE2, TRPC3, BAMBI, AFTPH, BTF3L4, B3GALNT2, FNDC3A, TMBIM6, ARHGAP1, RAP1B, MEF2A, STOX2, C5orf24, PCDH10, ATP6V1C1, MREG, LIN9, MFSD6, ZMYND11, CALM1, CAMSAP2, PRKACB, RAP2C, HBP1, MRPL19, SLC4A7, USP37, NF1, PFN2, LMLN, LDLR, PLEKHF2, GINS1, TNFRSF11A, ARFGEF1, TRAK2, SOX4, SMAD5, CUL5, SIVA1, RAB1A, QKI, CLOCK, TAF4, LONRF1, DENND6A, UBN2, PITX1, SACK1D, GIT2, ZMAT3, NUP54, CBY1, HPRT1, FZD6, RAB34, SECISBP2L, PRKAA1, CNOT6, ATG16L1, SLC9A1, MALT1, ZNF680, RAN, EPC1, DDX3X, CPD, EPS15, MID1IP1, TGIF1, ARL8A, RCOR1, UBE2A, CGN, BTG1, AFF1, NDFIP1, CAMSAP1, KCNJ2, RRAGD, SLC37A1, PPP1R15B, RAP1A, SNX17, RNF216, HECW2, SOCS1, MAP3K1, FYRD1, ARAP2, SLMAP, ABHD5, SMARCA2, PRRG4, INO80, ARHGAP11A, MAP2K3, SESN3, MBD4, KLHL3, FBXO48, AMMECR1L, ATF2, CHEK1, OTUD7B, SAMD8, EREG, EOGT, CCNA2, FKBP15, WEE1, CLVS2, PPP2R5E, PHLDA3, VPS4B, ZDHHC7, HIPK3, PALLD, DDX3Y, IDNK, SEL1L, FXR1, SYBU, PPP6R1, SMOC1, TMEM117, KIF13A, NCKAP5, CNOT4, ELL2, RACGAP1

Column: 10142_2023_1028_MOESM1_ESM.xlsx-S5_Table-Unnamed_6
Caption: genes known for invasion into and egress from the erythrocytes (shown schematically in Fig. **1**)  ESM 1:
Genes (137): GNAQ, C9orf72, PDSS2, AKIRIN2, MARCKS, CLTA, HECTD1, MTMR9, RGL2, CCNT2, SYPL1, COPG1, FNDC3A, KAT2B, EGR2, ARF4, MGLL, HSPA1B, RAB39A, FLVCR1, CALCOCO2, HGS, PROM1, EML4, CNIH4, HMGA1, IPMK, ENTPD1, CLDN12, SGMS1, STAM, BOD1, LRRC32, FKBP14, SLC37A3, RICTOR, BCLAF1, TBX4, WHAMM, ATG16L1, C5orf24, RAB2A, CPEB2, MANBAL, PPFIA1, SIK1, SMG1, RTL8A, MRFAP1, IL6ST, FYRD1, CCDC6, RTL8C, STRN3, TGFBR1, KAT7, PSMB5, GOLGA1, ARHGAP12, EPM2AIP1, TET3, PPP1R2, ITGAV, TMEM59, TSEN34, CEP192, APC, ZMYND8, RAC1, RPE, NUDT8, KIF5B, TNRC18, MORF4L2, MMD, SLC7A11, GFI1, NBPF3, NR2C1, INPP5A, CDC25C, TSLIG3A, ATP2A2, TMED7, BACH1, ZNF676, ROCK2, MMGT1, ARL15, DIP2A, BMAL1, TIPARP, HMGA2, AFF4, ZNF682, LRRC59, NR2F6, SCAMP1, MKLN1, MTUS1, MTCH1, TNKS, FYCO1, IRAK1, AKT1S1, CLOCK, TWSG1, USP6NL, BTBD7, ZCCHC14, DPY19L4, AFF1, LCOR, INPP5F, ZFP36L2, ARK2N, EIF5AL1, WASL, CLIC4, MBD6, TAOK1, ZNF217, GNB2, OSBP, TFG, KMT2A, SUCO, ACBD5, SLC35F5, TMTC3, ACSL4, PTPN23, TWF1, TAB2, NFATC2IP, FBXO3, PUM1

Column: 10142_2023_1028_MOESM1_ESM.xlsx-S5_Table-Unnamed_7
Caption: genes known for invasion into and egress from the erythrocytes (shown schematically in Fig. **1**)  ESM 1:
Genes (40): RIF1, MEF2C, LMO2, PAX6, PTBP2, NFIA, ZNF365, TWF1, FOXO3, ABCB1, PARP1, ZBTB18, IGF1R, RRAS2, PDZD8, SP1, STMN1, CDC27, SCARB1, CYB5A, PRDM1, ECT2, NLRP3, IL6ST, POLR3G, NAMPT, F3, HSP90B1, FOXO1, SMARCD1, RHOB, CAPRIN1, FBXW7, TP53, TMEM64, WASL, MDM2, SP3, EPB41L3, NMNAT2

Column: 10142_2023_1028_MOESM1_ESM.xlsx-S5_Table-Unnamed_8
Caption: genes known for invasion into and egress from the erythrocytes (shown schematically in Fig. **1**)  ESM 1:
Genes (366): ETFRF1, CREBRF, ENTPD1, CRIM1, PTPRJ, AMOTL1, SRPRB, ZNF449, PEX13, SLC39A9, TFAP2A, SNX16, DNAJA1, PPP2R5C, PAFAH1B1, FURIN, AXIN2, STXBP1, BTAF1, RTN4, BZW1, C1orf226, HSPA1B, PTAR1, ANKRD13B, E2F7, C1orf21, SEC61A1, FYRD1, AMER1, CCND3, CTDSPL, TECPR2, SZRD1, NUCKS1, ACTR2, HSPA8, DENND6A, CLUH, WEE1, DDX3X, NAA25, PPM1D, SMURF1, SYNRG, CPSF7, MTMR4, TRIM35, SKI, RECK, EZH1, PLSCR4, DPP8, SRPK1, ELK4, PNPLA6, PDCD1, HOXA10, FASN, CBX2, SELENOI, PPM1A, B4GALT1, AKT3, OGT, C11orf24, STRADB, ZNF367, WIPI2, UBR3, WNK3, PIM1, YTHDC1, HOXA3, CDV3, ORC4, CDC37L1, ZNRF3, IVNS1ABP, PRDM4, CSDE1, PSAT1, HMGA1, ZFHX4, PEX12, PHKA1, TPM2, PSMD7, SIK1, NOL4L, FGF2, CCDC88C, PDCD4, PAFAH1B2, IFT74, HAPSTR1, TASP1, YWHAQ, CHAC1, LRRFIP2, DMTF1, PRRC2C, ATXN7L3B, UBE4A, CDK17, SALL1, RLIM, UVSSA, USP31, TRAM1, CALU, EIF1AX, EFNB2, NOTCH2, RAD23B, SLC2A3, ABL2, MIGA1, ODF2L, GNAT1, CDS2, PRKAA1, AP2B1, TLE4, MKX, ACOX1, TSC22D2, TMEM43, EIF2B2, RIMS3, TPM3, ATG9A, MTHFR, PPIL1, SHOC2, PLAG1, SNTB2, CDC42SE2, KPNA3, FLCN, MCFD2, SSRP1, CMTM4, VSIR, HSPA4L, RUNX1T1, ZBTB34, RARB, MOB4, ZNF704, SNRPB2, SYNJ1, TARBP2, SIDT2, CCDC83, KPNA1, LAMC1, PAGR1, UBE2V1, MTMR3, HSPE1-MOB4, ZMAT3, RAB23, RBBP6, SRPRA, PURA, PDIA6, CBX4, PAG1, CAPZA2, PCMT1, E2F3, CCND1, SBNO1, FGFR4, PANK1, MAP3K7, TNRC6B, PTPRD, KLHL15, DICER1, PNISR, PIK3R1, CBFA2T3, CRKL, MLLT6, GABARAPL1, SESTD1, TMEM138, CHIC1, PHF19, EN2, LRIG2, CHEK1, ENTPD7, ETNK1, MAP2K3, RS1, PISD, CUL2, SREK1, ZDHHC16, TGFBR3, ARHGDIA, CACUL1, CREBL2, ZNF691, RAB3IP, SLC25A22, GRB2, AP5Z1, PSKH1, ABHD2, DENR, STXBP3, INSR, ZNF275, GATAD2A, ATP13A3, RAB40B, SNCG, VCL, ASH1L, USP42, ACVR2A, ZCCHC3, KIF3B, CAMSAP1, CPEB2, CLU, TMC7, FRYL, SEC24A, OSCAR, BCL7A, HIGD1A, ZBTB10, SYPL1, CD2AP, BAG4, TTC1, PPP1R11, CDCA4, TMEM135, CLSPN, AMMECR1L, NR2C2, KIF23, MIB1, UBE2Q1, POM121C, FZD6, RPS6KA3, ARIH1, MYO5A, RIF1, AHNAK2, RASSF5, VEGFA, TAOK1, SLC9A6, SSU72, CYP26B1, DNAJC5, GSG1, RPS6KB1, SERBP1, AVL9, CEP55, CA8, CPEB3, VPS4A, RPRD1B, BTRC, TLK1, RAP2C, CCND2, ARHGAP12, APP, FKBP1A, RAPH1, CCNT2, PLRG1, KIF5B, NUP50, RNMT, USP3, LUZP1, GRAMD2B, SPRED1, CARD10, KANK1, CDC25A, JARID2, LITAF, PRKAR2A, MTSS1, CPNE1, CREG1, TBL1XR1, DDX3Y, BTG2, VPS33B, CYB561A3, UBN2, PLEKHB2, ITPR1, ATG14, YRDC, LSM11, CDK6, MTFR1L, POU2F1, GPATCH8, HOXC8, RBPJ, AFF4, BCL2, RAB11FIP2, GGA3, IPPK, SIRT4, SPTLC1, RNF138, N4BP1, NUFIP2, RELT, ZNF267, CBX6, USP15, CASK, B3GNT2, DMPK, ARHGAP32, ZNF622, RASEF, HMBOX1, CCNE1, AGO4, TLL1, PPP6C, CCNT1, MAFK, TMEM100, TMEM245, PPP6R3, TBPL1, UBE3C, YWHAH, ZBTB33, PDIK1L, PLEKHA1, OCRL, NAPG, LURAP1L, TM7SF3, AMOT, PLPP3, CARM1, FOXK1, CDC27, ZNRF2, FBXL20, C2orf42, RFK, SMAD7

Column: 10142_2023_1028_MOESM1_ESM.xlsx-S5_Table-Unnamed_9
Caption: genes known for invasion into and egress from the erythrocytes (shown schematically in Fig. **1**)  ESM 1:
Genes (6): RAB5A, MIF, CAB39, CDKN2D, OSR1, CUX2

Column: 10142_2023_1028_MOESM1_ESM.xlsx-S5_Table-Unnamed_10
Caption: genes known for invasion into and egress from the erythrocytes (shown schematically in Fig. **1**)  ESM 1:
Genes (500): ZBTB10, RNF144B, ATXN7L3, ZNF704, PAGR1, RPS6KA3, MTHFR, RIC1, CCND3, ABL2, TLE4, SEH1L, RASSF5, SLC35A4, RAB30, CDK6, SSU72, USP15, TMEM255A, CFAP45, B4GALT1, MTMR3, ATG14, TTC1, SREK1, ZNF622, RECK, ZBTB34, TUBGCP2, B3GNT2, PDPR, MTMR4, MOB4, AMOT, GLRX, ZNF267, LAMP2, LMAN2L, ZNF275, RAB3IP, IPO7, TMEM245, PLSCR4, SNRPA1, FOXK1, IDH3A, NISCH, RAB40B, TBL1XR1, SPTLC1, GGA3, STRADB, UBE2Q1, DPP8, RAPH1, FAT3, RAF1, CDC23, PTPRD, AP2B1, SLC6A4, DMPK, RICTOR, PPP6R3, UBE3C, SNCG, CRKL, HSPA1B, CLASP1, CYB561A3, TBP, USP31, RNMT, ZNRF2, VPS33B, MDN1, BDNF, BTF3, WIPI2, WBP11, PRRC2C, KPNA3, YAP1, RIF1, RELT, RARB, ZBTB2, C1orf226, OCRL, ENTPD7, ZFHX3, AKT3, MAFK, C11orf24, CPSF7, HELZ, EPC1, SALL1, ODF2L, RAB9B, RPS6KB1, BTRC, FBXL20, ABHD2, MOV10, KANK1, KPNA1, SLC11A2, CDC42SE2, RUNDC3B, C2orf42, CMPK1, CCNT1, SPEN, PURA, CD2AP, HOXC8, CCND1, SLC39A9, CMTM4, RTN4, ACOX1, SMAD7, MYB, NUFIP2, MFN2, CDV3, TRAM1, SNTB2, TSC22D2, RBM6, ZNF691, BCL2, USP9X, RBPJ, FNTA, MAP3K7, C1orf21, WNT4, PAFAH1B2, WNT3A, RPRD1B, CCDC88C, TPM3, ITPR1, YWHAH, RBBP6, PRKAA1, SBNO1, USP3, ELK4, TFAP2A, TIMM10B, SPCS3, AMOTL1, YTHDC1, DESI1, MCU, MIGA1, TUBA1A, MRPS2, MGAT4A, NR2C2, ATXN7L3B, EIF2B2, PIK3R1, PSAT1, SRPRA, CASK, ARHGAP12, CNNM2, PTPN3, HMGA2, ORC4, CREBL2, SLC25A22, SYNJ1, PDE3B, IVNS1ABP, WEE1, PPP2R5C, UBR3, GRAMD2B, TLL1, PPIF, TBPL1, GRB2, LYPLA2, HAPSTR1, ELAC2, PHKA1, RFK, ARHGDIA, SYPL1, CDC25A, HMBOX1, GTPBP1, ZNF367, IGF1R, BAG4, RNF138, CBX2, CBX4, EIF3A, CACNA2D1, CCNT2, CDS2, ZBTB33, FAM89A, CCNE2, LURAP1L, RAD23B, PTCD3, MLLT6, CBX6, ETFRF1, IGF2R, MIB1, EN2, SLC12A2, AHNAK2, PTPRJ, VPS4A, CARD10, ZDHHC16, VAMP8, VEGFA, POM121C, NAPG, PEX12, ONECUT2, ARMCX2, ZMAT3, ZNRF3, TRIM35, LRIG2, CCND2, CREG1, TAOK1, AVL9, KDSR, HIGD1A, YWHAQ, DIXDC1, NMD3, PCMT1, FGFR4, KCNN4, PPP6C, ADORA2A, CLUH, SOX6, OSCAR, AP5Z1, ASPNAT, CARM1, TMEM154, FLCN, CCNJ, STXBP3, CDCA4, E2F3, AMER1, BTG2, PHF19, MMS19, NOB1, ACTR1A, AGO4, BACE1, CAAP1, YRDC, HERC6, TXN2, HMGA1, BCL11B, CADM1, FASN, CRIM1, SON, EFNB2, HSPE1-MOB4, ZFHX4, PIM1, FNDC3B, TASP1, ARL3, PAFAH1B1, RS1, GNAT1, PDK4, ATG9A, IFT74, PNISR, IPPK, FGFR1, PPM1D, MCFD2, RNF111, OGT, SRP72, PANK1, APP, GSG1, TLK1, CHPT1, PDIK1L, PDLIM5, SMURF1, ARIH1, NOL4L, CDC37L1, UBN2, PDCD4, HSPA8, HARS2, PAQR3, CCDC83, SLC9A6, TARBP2, TECPR2, SYNRG, LRRFIP2, SESTD1, DNAJA2, CLSPN, BZW1, LAMC1, CHORDC1, CHAC1, CHIC1, PPM1A, CYP26B1, NAA25, TMEM138, SEC61A1, NOTCH2, SPTBN2, GALNT7, SMURF2, TGFBR3, PDCD1, XPO4, HOXA10, XPO7, FZD6, TMCC1, TMEM43, UBE4A, ATP13A3, ARHGAP32, KIF3B, RAP2C, PSKH1, SNX16, SKI, FGF2, COMT, FKBP1A, EIF4E, DDX3Y, UBFD1, SNRPB2, CSDE1, CEP55, YIF1B, CAMSAP1, UBE2V1, PSME3, WNK3, PAG1, ADGRL1, ACTR2, ASH1L, LAMTOR4, CUL2, TPPP3, PLEKHB2, CBFA2T3, RBMS1, FURIN, TM7SF3, CTDSPL, GABARAPL1, PLRG1, SZRD1, CAPRIN1, GPATCH8, RASEF, LITAF, RAB23, SPRYD3, E2F7, ACVR2A, AHCYL2, ZNF449, TNRC6B, DICER1, SEC24A, SERBP1, DNAJB4, SIPA1L2, SELENOI, SPRED1, PPP2R1B, CPEB3, SOX5, AXIN2, SLC2A3, SIRT4, PEX13, TMEM135, SAV1, SLC35B2, VTI1B, HSPA4L, AFF4, NUCKS1, DCAF7, NAA15, CAPZA2, FRYL, MYO5A, TMEM100, CLDN2, PLAG1, SSRP1, ZCCHC3, CPNE1, ERLIN2, GATAD2A, MKX, EZH1, USP42, GOLT1B, CACUL1, BCL7A, GLS2, SLC39A10, PRDM4, PPP2R1A, SRPRB, CA8, RIMS3, MAP2K3, LATS1, ZC3H11A, CDC27, PDIA6, KIF5A, MYO5B, PISD, DNAJA1, N4BP1, ENTPD1, CCNE1, ANKRD13B, PHIP, KIF23, SIK1, CREBRF, STK33, NUP50, FBXW7, LSM11, CPEB2, HOXA3, CALU, DDX3X, MAP7, LUZP1, PLPP3, CDK17, PLEKHA1, COPS7B, PPP1R11, SRPK1, SHOC2, VSIR, SIDT2, MTFR1L, KIF1B, DMTF1, ETNK1, DENND6A, PRKAR2A, KLHL15, TPM2, RNF217, CHEK1, PNPLA6, KMT2A, JARID2, ARL2, VCL, KIF5B, CHUK, BTAF1, RAB11FIP2, RUNX1T1
